Source: Rummagene, which extracts columns of genes from supplementary tables. Genes are given as human symbols even where the study used another organism, and not in the table's order.

Genes (9): ABO, ATXN2, BRAP, HECTD4, OAS1, OAS3, PTPN11, SH2B3, TRAFD1
Column: Table_1.xlsx-Sheet1-Unnamed_4
Caption: Click here for additional data file

Paper: PMC8977836
